Gene lists read by software from the paper's tables and supplementary files (Rummagene). Names were converted to human gene symbols, whatever the organism studied; row order is not kept.

Genes (7): F9 ATP5PF F3 F2 F7 F5 F8
Column: ijerph-17-04978.nxml--Unnamed_0
Caption: total of 1.5 g of food (steamed rice and rice supplemented with dietary nutrients) (**Table 1**)  Experimental addition treatmentsF0F1F2F3F4F5F6F7F8F9

Paper: PMC7399922
